Paper: PMC9226490
Gene lists read by software from the paper's tables and supplementary files (Rummagene). Names were converted to human gene symbols, whatever the organism studied; row order is not kept.

Column: Table_1_v1.xlsx-summary-Biomarker
Caption: controls ( Figure 2 ). The levels of all biomarkers measured are summarized in **Supplementary Table 1**  Click here for additional data file
Genes (17): CCL2, CCL3, CCL4, CXCL10, EGF, IFNG, IL10, IL13, IL15, IL17A, IL2, IL3, IL4, IL5, IL6, IL7, VEGFA
